Paper: PMC7862286
Gene lists read by software from the paper's tables and supplementary files (Rummagene). Names were converted to human gene symbols, whatever the organism studied; row order is not kept.

Column: 41467_2021_21067_MOESM13_ESM.xls-Supplementary_Figure_4-Supplementary_Figure_4a
Genes (11): AGR2, CDHR2, CDX2, CLDN3, EPCAM, FOXA1, HNF1A, LGR5, MUC2, TSPAN1, VIL1

Column: 41467_2021_21067_MOESM13_ESM.xls-Figure_4-Figure_4c
Genes (12): ABCA12, DSG3, FLG, GRHL1, HOPX, KRT1, KRT10, KRT80, LCE3D, PAF1, TGM1, TP63

Column: 41467_2021_21067_MOESM13_ESM.xls-Figure_6f_i-j-Figure_6f
Genes (19): AGR2, CDHR2, CDX2, CLDN3, EPCAM, FLG, FOXA1, HNF1A, HOPX, IVL, KRT10, KRT80, LCE3D, LGR5, MUC2, SPRR1A, TGM1, TSPAN1, VIL1

Column: 41467_2021_21067_MOESM13_ESM.xls-Supplementary_Figure_3-Supplementary_Figure_3d
Genes (6): ABCA12, DSG3, GRHL1, HOPX, TGM1, TP63

Column: 41467_2021_21067_MOESM12_ESM.xlsx-Sheet1-RT-qPCR_Primers
Caption: All primers and siRNA sequences can be found in Supplementary Data **8**  Supplementary Data 8
Genes (32): ABCA12, AFF1, AFF4, AGR2, CDHR2, CDX2, CLDN3, DSG3, ELL, ELL2, EPCAM, FLG, FOXA1, GRHL1, HNF1A, HOPX, KLF4, KRT1, KRT10, KRT80, LGR5, MUC2, OVOL1, PAF1, RPL32, SSRP1, SUPT16H, SUPT5H, SUPT6H, TGM1, TSPAN1, VIL1
